Gene lists read by software from the paper's tables and supplementary files (Rummagene). Names were converted to human gene symbols, whatever the organism studied; row order is not kept.

Genes (10): APTX, ATM, ATR, BLM, BRCA2, LIG4, MRE11, SETX, TDP1, WRN
Column: v1.xml-Table_1-Gene

Paper: PMC3064843
